Source: Rummagene, which extracts columns of genes from supplementary tables. Genes are given as human symbols even where the study used another organism, and not in the table's order.

Genes (1686): FBXO38, SPRR1A, AMY2A, KAZN, CXCL16, NBEAL2, IL20RB, IRAK1, AMFR, NSD1, MYO19, MAP2, AKAP9, ZXDC, SUPT5H, RAB1B, MATR3, ELP2, ETV6, FZD1, NUTM2D, FBLIM1, BRAF, ZNF37A, DUOX1, FERMT2, CCL27, SKI, MYCL, PDZD8, TRIM56, PYGO2, ARAP2, TUBA4B, HERC4, MTOR, CDK6, CAVIN1, CRTC2, GON4L, FBXL15, NYNRIN, SLC1A5, GNB4, MAFB, BRWD1, GRWD1, NUDT4B, ZBTB33, LCE1A, UBE2Q1, TMSB4X, PSMG3, COL1A1, TBCK, DEXI, ZSCAN26, EIF4G2, ABCC10, C1orf35, NFIC, PHC3, PPL, WNT5A, RAB25, SLC35E4, DRG1, NHSL3, GSK3B, LENG9, HOMEZ, PCGF1, DOLK, MTSS1, RUFY1, EFCAB14, CCDC97, BTBD10, ACTN4, SEZ6L2, PFN1, ZNF385A, SYNRG, AARS1, KCNQ3, AP3D1, CST6, ITPKC, MED26, VRK3, DIAPH1, NCSTN, DLG5, MDN1, PRPF40B, PDE12, PSMD8, ATXN2L, ABLIM1, PPM1B, ZNF318, ERN1, STK16, NUDT2, CDK16, SFN, S100A7, DNAJC5, LDLR, PGM3, ZNF576, RALGAPB, QSOX1, MRPS34, DNHD1, ZNF410, LAMTOR2, XAB2, ZSCAN30, DUSP14, TAB3, ACER3, IL1RN, SP1, LGALS8, TOB2, TMEM259, PPAN-P2RY11, GPN3, SF3A1, TCERG1, FKBP4, LAD1, PPRC1, ARHGAP29, SNRNP35, SLC52A2, MDH2, MASP2, KRTCAP2, RAB4B, KLK10, PDXK, MGAT1, XDH, PAQR7, SLC7A5, SMARCAD1, PHF20, WIZ, TECPR2, OSTM1, KDELR2, TAF10, BCL2L1, ALAD, ZDHHC20, RAB10, SLC16A13, NUP62, SMG6, MAP3K4, EMP2, TPI1, SMARCD1, SH3BGRL3, TYMP, TMEM179B, SPRR2F, PRKCSH, CHMP4A, LRP10, WDFY3, BAZ2A, SF3B3, NUPR1, TPM1, TJP2, ARHGAP27, HCFC1R1, MPIG6B, DDX3X, TNIP1, CORO1C, THOC5, AAK1, GGA3, USF2, ACOX3, CTR9, YPEL3, FAM168B, TIA1, ZNF609, MED1, DIP2B, TSC22D4, FAM133B, NUMBL, PCDHGC5, AKR1C1, GSE1, KANK1, XRN1, PLA2G4E, PHRF1, SHPK, BOD1L1, AJUBA, PES1, PRPF19, LHPP, CRYAB, CSNK1D, IGSF6, POLQ, CDK11B, ESYT1, TRAF3IP2, REV3L, MINK1, BLTP2, ATXN2, ARHGEF10, CBX5, TSPY8, OAS1, INPP4A, TEX2, BAG3, UBXN7, ADAMTS13, UPK3BL1, SMAGP, PPP1R10, BICRAL, ZNF552, RORA, USF3, STARD7, ZMIZ1, NKIRAS2, GALNT6, FAM193B, KLK11, HIVEP2, SRPRA, NOP14, NCDN, CCDC6, ITPR3, DIPK1B, VPS53, RUSF1, R3HDM2, ERCC1, TSPYL4, SNX19, SEC31A, SCRN1, SMAD5, TGM1, TLK2, XPO7, TMOD3, ERG28, FOSL1, VPS13C, PER1, SSR2, TRAP1, CACNA1B, E2F4, TFDP1, RBM15B, FHIP1A, SACK1A, FAM110A, UBR4, LTB4R, PARN, DCP1A, JUNB, KPNA1, CLU, IER2, RBM4, PRPF4, FAM117A, RINT1, MIOS, CITED2, RPS7, MKLN1, RAD50, HECTD1, MAP3K14, PHGDH, SLC38A9, NME2, UTP4, NAV2, SH3PXD2A, AMOTL1, HEATR5B, TCP11L1, SREBF2, MARK4, EIF3A, MTERF2, EPN2, RGS3, CSNK1G1, SNX29, TPM4, SMAD3, ELF4, SPDYE1, PLEC, SYNE2, SMG5, XIAP, GPHN, FAM25C, HMBOX1, SPRR2D, WSB2, ZBTB7B, RXRA, KRT24, AKAP11, TRPT1, PTGR1, PRKX, UTP14C, ANXA9, LONP1, CNOT1, HMGA1, POLR2J2, CCND2, ACAD11, MYH11, AHNAK2, SLAMF7, CLIC1, AXL, SEC24A, UBN2, SPTBN2, SLC6A8, FIS1, SAMD8, AGPAT4, VPS72, PPFIA3, SUSD6, BNIPL, YIF1B, UBAP2L, SLC35E1, RASA4, PLEKHG5, SLC35E2B, ARIH1, SHMT2, DAG1, METTL9, CARMIL1, LDHA, DCAF16, MLXIP, APOBEC3C, TST, LYAR, ARID1A, CEP68, MAPK13, LEF1, NECTIN1, PITRM1, FMNL3, BLCAP, TMOD2, CLIP3, FAM120A, ZMYM2, KDM6A, LRP12, NISCH, ATN1, CFAP36, POM121, RPRD2, DCAF1, EHBP1L1, ZFR, FSTL4, SIN3A, PLD1, PKP1, ABCB8, DHCR7, DHX8, GTF2F1, EIF4G3, PRDX6, RANGAP1, CLASRP, LIMK2, SP100, LARS1, TRIM29, RCOR3, DDX19A, ADGRL1, RERE, TINCR, STAT6, FARSA, TMCC1, CTPS1, RPLP1, EIF1AD, KRT1, RNF168, USB1, C1orf116, MIER3, KRT6A, BTBD7, PRSS53, CLDN7, JDP2, TM9SF4, SPEN, BCL6, PPP1CB, STAM, PYGO1, CANX, EIF3D, USP22, ADRM1, CCDC86, HTT, KDM1A, WDR83OS, BICD2, OSBPL9, UNC13B, STXBP4, LACC1, LRRC41, TMEM45B, PDLIM4, MIX23, TANC1, RAB28, TBC1D9B, SDK2, ACVR1B, WNK1, PLD3, GSTP1, PRRG4, AGO1, EIF6, YWHAH, DMC1, HGSNAT, RNF31, MFSD6, SGPL1, SGTA, CAPN2, LDHAL6A, YIPF1, SSR1, UBE4B, UBR5, PRMT5, AP2A2, ANKIB1, NOTCH3, BMPR2, HBEGF, SLC44A2, SLC23A2, KCNG1, MAST4, SGTB, ACTN1, MED12, IFITM3, UBA1, TBC1D17, RALY, SLC3A2, CUL9, ZNF227, ATP2A2, CHTOP, USP6, TIGD6, RAD17, SZT2, LURAP1L, CACUL1, EIF3CL, ZNF568, CLCN7, C11orf58, ZNF629, NOLC1, RBBP8, CDC45, CARHSP1, FOXRED2, RC3H1, ATP8B2, TAPBP, GYS1, PILRB, KRT10, CYP39A1, RPS26, PPP1R7, CIAO1, SLC9A1, MED8, POLR2L, ARNT, NME1, SLC35A4, KDELR1, FASN, GAB1, SZRD1, RNF185, HMCES, RTF1, RBCK1, DEGS1, CHD2, PCSK9, SNRNP70, EIF3I, PRRC2C, NPAS2, ATAD2B, CNPY4, LAMC2, HAT1, PA2G4, BDH1, CASP7, CHPF2, ANKRD17, SC5D, ALS2CL, PANK4, PHACTR4, MYO18A, HDLBP, ANXA2, CEP55, BICDL2, CBFA2T2, DNAJA1, AIRIM, PRKAR1A, CASZ1, LRBA, HEATR1, SERINC1, CYP20A1, MACROH2A1, SPTBN1, RAB8A, EIF4EBP2, ARMH3, ARL17A, MAD2L1BP, TBC1D2, WASHC1, ERAL1, ZNF589, PIM1, ANKH, SUSD1, RETSAT, GP1BA, C6orf132, PPP2R5A, C6orf141, ATMIN, JUP, GRINA, TOMM40, FMN1, ATG13, CYB5R3, MPRIP, ITPKB, TTLL4, SRRM1, GSK3A, GABARAPL1, RSPO1, GSDMC, ZNF587, APCDD1, TBCE, ATF7, FLOT2, LTBP1, PPM1A, MEPCE, SMPD4, TRAF6, CARS1, MTMR3, REEP6, ALOX15B, TRAPPC1, MORC3, FBXW11, DCTN5, FOSL2, WDR77, EIF5A, DOCK9, KMT2E, ATP6V1G1, RPS6KA1, SDHC, CELF3, TUBG1, CCDC120, CCND1, MCM3AP, TSC1, VAPB, VPS9D1, AR, SMARCD2, DENND10, SULF2, ZFP36L2, TADA3, BBC3, PGAP2, ZNF512, RBM6, MBNL1, GBF1, AGRN, NIPAL3, FOXN3, TNPO2, LRRC59, UBP1, TTYH3, HUWE1, TEAD1, FOXO3, BAIAP3, ARHGEF12, KRT5, AP1G2, ZNG1E, PRKN, TSR3, WFDC5, ITGA3, TENM2, HOMER1, GJB5, NF1, EEA1, OGG1, DVL3, GNAO1, SYNCRIP, SIK1, AMY2B, TSHZ3, MOCS2, BCAP31, FAF2, CENPO, BCL2L2, DMAC2, CYTH2, RYBP, PDZD2, PIK3C2B, SOS1, PIP4K2C, NCOA3, GTF3C1, FAM234A, ST3GAL3, NCK2, SLC61A1, PPP2R1B, EGFR, SIPA1L3, TMC5, TOMM70, DCAF6, CD63, RNF187, LARP4B, CTTN, SETDB1, FRMD4A, FAN1, MAVS, SLC24A1, PDHB, IRX5, ECM1, TUBB, FBXO32, PREB, AMT, ODF2, UGGT1, CD44, CHPF, DHX36, DTD1, PDLIM5, CRYBG2, TOMM22, C3orf62, UGCG, STON2, RABGAP1, TENM4, KRT80, SPRR2E, VDR, ATP12A, RGS10, ATP11B, EIF3G, GJB3, SHFL, FXR2, KCTD4, UPF2, PAK1, ERGIC1, MOB3A, CREBL2, RPL18A, UBTD2, JAK1, ZNF24, BHLHE40, ZSWIM1, SUGP2, FOXI2, ASTN2, KRIT1, POLA1, KPNA6, PLEKHM1, PGLYRP3, ALOXE3, FNBP4, TBC1D3F, NDE1, TAGLN2, CHD6, AHCY, PUF60, B4GALNT3, NT5C2, POGZ, SLFNL1, TMTC1, PLIN3, IRGQ, CPT1B, MFHAS1, DDIT4, POLR1G, EPHB6, LDB1, GABRE, CALD1, KRT78, SELENOI, ZNF185, CD2BP2, SLC39A1, FAM222B, FBXO9, UBTF, SPECC1, PRR11, TUFM, CRLF3, CRKL, MARF1, FIBP, FZD5, GNAL, VPS52, GSAP, IFFO2, FKBP9, INO80D, HYI, INTS9, S100A16, YTHDF2, ARID4B, SSH2, FCHSD2, NUMA1, CNOT6, NF2, DCAKD, SERPINE1, SUMO4, ZC3H6, YTHDC2, DGCR2, OS9, FAM219B, TMBIM6, NAA35, NCOR1, RASSF9, ATP2B1, SKIC3, ETNK2, BMP2, MAN2B1, COXFA4L2, SEC24C, ATP2C2, PTPN12, CYP26B1, ENOSF1, LIMCH1, KIF1B, TNRC6B, KIF3B, RSL1D1, MLF2, RAB3IP, TMEM120B, TBP, PPP6R1, PSG4, DDB1, NWD2, SPIDR, DNM2, GGA2, PARP4, SBSN, MTUS1, PTMS, SEL1L3, STARD3, THAP11, ARSJ, B4GALT1, TSPY4, TMEM43, DAGLB, PACS1, NQO1, GSDMA, TMEM106C, NCAPH2, NFAT5, PDIA3, ZNF674, NSDHL, MED13L, SFMBT1, IRX1, NDUFV1, TRIM33, ADGRG1, PLEKHB2, NFATC2IP, ARHGDIB, MYH10, CDKN1A, DTNB, GTF3C2, MAP4K4, FAM167A, IMPDH2, SLC48A1, RAB12, EIF5AL1, PIGA, SMAP1, CHMP3, AGPAT1, DTNBP1, MAP1LC3B, FGD4, CORO2A, FBXO7, VPS13B, TENT4A, FAM174A, C5AR1, KMT2C, NUTM2A, CDC73, PEDS1, CFDP1, IKBKB, PRDX5, PRSS27, EEF1D, SLC38A12, TET3, HERC2, ARHGAP26, POLR2J3, RBP1, FMR1, CPSF7, CTDSP1, MTSS2, TBC1D8, POFUT1, GLTP, CTSB, TESK1, ST14, ARL13B, IVL, COPS7B, MCRS1, ZDHHC16, UBAP2, GADD45B, UBLCP1, LENG8, BMS1, TRIP10, ZNF605, RNF6, TSLIG3C, BPHL, PSME3, HSP90B1, NAIF1, LY6G6C, CWC25, PODXL, SLC25A23, ACTR10, EFS, SURF4, STAT3, TSPAN14, ACP2, GDE1, MAX, POLR1A, RNF167, SPDYE2B, EGR1, B3GALNT2, KIAA1217, POLDIP2, GIT1, SERF2, SACK1C, CD81, MAPKAPK3, KRI1, CRTAP, SRM, RNF4, HLA-A, CCDC91, NOL9, SNAPC3, P2RY11, CEP104, RGPD8, SCAF8, ACIN1, DENND11, PTPRZ1, DNAJC14, TNFAIP3, EXOC3, EPHA2, KCTD10, MYO16, NDUFB9, MDK, NT5C, RREB1, CDYL, GNB2, MAF, MBD5, TBC1D2B, TBC1D20, CDK10, ATP2B4, LGALS3BP, ADSL, TMEM80, ZNF3, KLC2, PRRC2B, PDPR, TSPAN3, PKP4, C6orf47, RAD23A, ALDOC, PRRC2A, WDR13, KCTD1, PMM2, RABGEF1, DDX19B, EPN3, STRADA, UBE2G2, SRRT, MXRA5, MKRN2, HNRNPAB, COMT, CFLAR, PHLDA1, HECTD4, LAMB3, PCGF2, GGA1, EPAS1, PRKAA1, NAGK, STARD5, AKT1, CIC, SELENON, SPDYE2, TTC39C, SEH1L, CXCL17, LRRC4, WIPF2, TBC1D3H, COA4, UBXN4, RNF222, RABEP1, PPP1R11, KIAA1671, TPD52L1, ALOX12B, PLA2G4F, PKM, FN3KRP, GBA2, LRSAM1, PSMD12, MBD4, TRIM32, IL17RE, ERBB3, ZBTB48, SNX21, CELSR2, NHERF1, SETD5, SGPP2, NUP188, TTI1, SETD1A, MOV10, POLR2F, PLD2, NUP98, DGAT2, LAMTOR1, SERINC2, DENND4B, GNAS, NSG1, CREBZF, PURA, COASY, PTK6, NUDT16, CRABP2, GOLGA3, PIGS, ROGDI, RHOU, RBM27, VPS33B, WDR44, FYRD1, ARHGAP32, MLEC, SLC38A5, RAB1A, CCDC159, SLC49A3, CAMKK2, AGBL2, ZFP36L1, EXT1, UNC119, GPX3, VIPR1, NEB, TRAK1, PCDHGC3, ZNG1F, ATRIP, AKT2, AMBRA1, PAIP2, MSN, DDX24, OAS2, CDH1, OAS3, ANKRD30BL, ABR, MKNK2, SLC7A8, FOXK2, ZBED6, ARID3B, PIEZO1, ZSWIM4, PXN, BAG5, STK36, ERC1, ZDHHC21, ZNF135, HNRNPCL1, MAP3K9, ZFP91, ATP1B3, UBAP1, CDHR1, RPL10A, SPTAN1, ARPC4-TTLL3, UBQLN4, RBM10, DMKN, USP18, PML, NLRP12, ALG13, COTL1, H4C8, H1-0, NECTIN2, SPTLC3, SLC39A7, PBX2, CC2D1B, RNF135, ZBTB43, FAM193A, ANGEL1, ZUP1, TTPAL, LTBP2, CDKN2B, SHKBP1, SP110, NCCRP1, SQOR, FBXW8, KCTD11, ITSN2, SMARCC1, NPEPPS, SPINT1, SPRR1B, NEDD4L, MFGE8, MICAL3, R3HDM1, ZC3H11A, PSMA5, SCO2, TSHZ1, TFDP3, SETD7, CMIP, DPP9, RICTOR, PSMD9, SPDYE8, KCTD2, TRIM41, RRP1, PLAGL1, DNAJA3, RNF39, IPPK, ACOT11, SOX15, TMEM88, DHX57, EEF2KMT, UNG, THTPA, CCDC32, DDX39B, MAGI1, TLE3, CCDC9B, STK4, ATP5MF, ZNF441, KRT14, MYO5B, FAT2, GABARAP, TLE5, SAFB2, SNX1, IRX3, ECPAS, IL22RA1, VSNL1, FAT1, NDST1, SPSB1, CTTNBP2NL, A2ML1, RIPOR1, HIP1R, NFE2L3, MTA3, BRD4, FAM219A, CALM3, MOB3B, ST13, USP54, MED15, PI3, NCOA7, SPRR2B, RAB3GAP1, RPTOR, NPNT, AP2B1, TUBA4A, SDC1, STARD10, SPG7, RAP1GAP2, SLC7A4, DLST, DUSP1, CIP2A, ZGRF1, LDAF1, PSMC2, NCOR2, DRAP1, SETBP1, TAB2, GFPT1, PRAF2, MRPL53, OSBPL2, KRT17, NAV1, WDR74, MACROD1, HNRNPUL1, ZNF623, TPP1, NSUN4, DCAF7, PFDN5, HNRNPC, NFIB, CYP3A5, ZNF611, DPM2, SDC3, CIRSR, PUS7L, ZMYM6, CRCP, CNOT3, WNT4, DYNC1H1, EPG5, PRR14L, ATXN1, LCE3E, CDC34, WDR46, PPP2R3A, TMEM39B, ZC3H14, RNF38, NDUFA7, RRP15, IL18, OGDH, EHBP1, SPRYD4, MAPK1IP1L, NPIPB3, PGPEP1, RAB11FIP1, CENPP, FLAD1, ZNF346, MBD6, ILK, RUFY3, TFAP2A, LDOC1, WBP1L, IMMT, EIF4EBP1, HNRNPF, TMEM268, STIM2, ARID5B, WNT7B, SF1, DSP, CPM, RUSC1, ELOVL1, DVL1, ADAR, GABRB2, OCLN, SCAMP1, ENO1, WEE1, ZNF681, KRT16, PFKL, BPIFC, RNF111, ZNF600, NOD2, CALM1, NFIA, ZNF544, ABI1, TJP1, PPDPF, NIPSNAP1, ZNF777, CCDC25, CAPNS1, PORCN, USP8, ERV3-1, BAZ1B, KANSL1, PCDHGA11, S100A11, GOLGA1, FASTKD5, NLGN4Y, SEMA4D, EWSR1, NEK1, RAPH1, CES2, CS, MSL3, DUS2, PSG5, SRGAP3, ERAP1, GSS, NICN1, PCNT, PEAK1, RDH11, XRCC1, PIKFYVE, KLC1, TBC1D32, DUSP7, KRT6C, PITPNA, UBE2H, KIF1C, ZFHX3, ZNF652, HSPG2, FAS, RNF10, ANKRD35, POLR1E, ARHGEF5, TRIOBP, LRP1, CDK4, NCOA6, POLR2A, FBRSL1, PHF8, AUTS2, CNOT2, NAA10, KHSRP, NOP10, TOR1AIP2, HSD17B1, ST6GALNAC2, MYH9, PTPN14, VANGL2, ZNF692, TCTN2, ABCC5, PLEKHA7, CDK12, GPATCH2L, UBE2D4, SPATA18, CASP14, MACF1, ZBTB7A, ZNF862, POM121C, TANC2, PFKFB2, MAML1, MLLT1, SCRN3, TICAM1, EIF2AK2, C1RL, FOXO3B, KIAA0232, TFAP2C, CREB3, RRP1B, MAP7D1, ARF3, TIMP2, ARHGAP35, HSP90AA1, RETREG3, METTL2A, HIPK2, DCUN1D2, C2orf68, RMND5A, ITGB4, PCNX4, IGFBP5, GATC, SPINT2, FN1, ZNF592, PFKFB3, CNOT12, BPTF, SLC7A1, C15orf40, VGLL3, ZNF207, SRRM2, NIBAN1, PCSK7, TRIM66, MLLT6, BCL7C, SH3BP2, LMO7, FNBP1, PRKCA, CLPP, CDK11A, PRDM1, NSD2, CXXC1, COX4I2, ELP5, AATF, ANKRD11, CDSN, PTPN21, SMG7, MORC2, SENP2, CCDC14, VAMP2, NDRG1, SLC4A7, TSC22D1, FLNB, GRIPAP1, HDGF, ACTB, IRX4, RFWD3, ZNF286A, RBM14-RBM4, GRSF1, HDDC2, GATAD1, PRCP, SLC31A1, JUND, POLR2B, OTUD7B, DLX3, ATP6V0B, CTDSPL, WASL, MIDEAS, PDLIM2, YTHDC1, SMURF1, PTK7, NUFIP2, MPZL1, HYOU1, ITM2C, ACY1, TTYH1, TMEM40, MRPS2, ROBO1, AMER1, RUNX1, MCL1, ADAMTS17, STAU1, PADI1, NSMF, TTLL3, ADGRG6, FOXP1, PPARD, SPRR2A, MYC, DHDDS, TECR, NCF1, EP400, B4GALT2, NDUFA8, PI4KB, WDR45, TMEM164, RPS3, EVPL, MAGED1, PCMTD2, RAB5B, OTUD5, SACK1H, PARP6, EIF3J, CELSR1, NOXRED1, ASH1L, RBBP4, EIF4H, CTNND1, SFI1, ZNF608, SUPT6H, UBE2F, CHD4, EPS8L1, SAP130, MKRN1, TNS4, RAD54L2, RPL28, KCNJ15, NLK, FBXO25, PTGFRN, FBXO16, SOX7, PTGES3, QRICH1, FKBP1B, MRPL52, RABGAP1L, RBM26, RBMS2, R3HDM4, SCD, AMOTL2, RBM34, LDLRAP1, TRIM24, KPRP, PI4K2A, MAPK8IP3, DSG3, FXYD5, TSPY2, CDH24, DNM1L, ARID1B, UBE2G1, OPA3, ILF3, ZHX3, LPP, METTL25B, COPS7A, NEMP2, RMND5B, ANKRD6, TP63, TGOLN2, HECTD3, WDR33, RBM12, MINDY2, MICAL2, PCDH1, SRCAP, PPP3CC, PPP1R15A, ATXN7L3B, SET, VANGL1, MDM2, TRPV3, EP300, NDUFA6, PATJ, MARK3, EI24, TSLIG3A, RAPGEFL1, MCM9, UBE2Z, PPFIBP2, KDM6B, DIP2C, PTDSS1, SAMTOR, MYD88, TRAF7, SPMIP4, EIF3C, HMGXB3, INTS4, SCAF1, STAP2, ASXL2, HSBP1, SAR1A, PTPN9, NUTM2G, BAIAP2L1, MRPS7, PTPRF
Column: cddis2017205x6.xls-Sheet1-Unnamed_4
Caption: Click here for additional data file

Paper: PMC5520882
